Paper: PMC7505934
Gene lists read by software from the paper's tables and supplementary files (Rummagene). Names were converted to human gene symbols, whatever the organism studied; row order is not kept.

Column: fimmu-11-02103.nxml--Phenotypic_Marker
Caption: produced by human basophils, with some of these also made by mouse basophils (44). **Table 2**  Comparison of the mediators differently produced by human and mouse basophilsIL-3IL-4IL-5IL-6IL-8/CXCL8IL-13IL-31TNF-αCCL3CCL5CXCL10VEGF-AVEGF-BANGPT1HGFLTC4Amphiregulin+
Genes (15): CCR1 CCR2 CCR3 CCR5 CD200R1 CD274 CD300LF CD63 CRLF2 CXCR1 CXCR2 CXCR4 ENPP3 KDR PTGDR2

Column: fimmu-11-02103.nxml--Human_Basophil
Genes (11): ANGPT1 CCL3 CCL5 CXCL10 HGF IL13 IL3 IL31 IL4 IL5 IL6
